Paper: PMC7893994
Source: Rummagene, which extracts columns of genes from supplementary tables. Genes are given as human symbols even where the study used another organism, and not in the table's order.

Column: CAS-112-871-s009.xlsx-S8_KKU-055_Whole_URA-Upstream_Regulator
Caption: expression. Upstream regulator analysis of differentially expressed proteins showed hundreds of possible regulators (Table **S8**)  Table S8  Click here for additional data file
Genes (41): CCND1 ESR1 ZBTB17 RICTOR CDKN2A TP53 NUPR1 TRIB3 CD28 ALDH2 YAP1 MED1 IDO1 PIM1 TBX2 AREG RPTOR PTGER2 MYB KDM5B ATF4 MBD2 CSF2 LCN2 BRD4 FBXW7 BNIP3L CSF1 EIF2AK4 AGT FOXM1 EP400 E2F2 UCP1 PTEN EWSR1 TP73 MITF E2F6 ERBB2 RABL6

Column: CAS-112-871-s009.xlsx-S8_KKU-100_Whole_URA-Upstream_Regulator
Caption: expression. Upstream regulator analysis of differentially expressed proteins showed hundreds of possible regulators (Table **S8**)  Table S8  Click here for additional data file
Genes (100): RBL1 PRKCA MEF2D FOXP3 DYRK1A KDM5B CYP1B1 RARA CCNK IRF7 IFNL1 E2F1 CCND1 NCOA3 EP400 SIRT1 CLDN7 CCNE1 CDKN2A IFNA2 PTGER2 IRF5 HGF SMOC2 ERN1 E2F3 PTEN MED1 PARP9 RBL2 IFNG CSF2 CTLA4 PCM1 TLR7 TAL1 KDM1A ZBTB17 ACKR2 GATA1 DUSP1 INSR FOXM1 IL1RN EWSR1 MAPK1 TBX2 IL31 ESR1 RB1 PDLIM2 PML EGF RPS15 MTPN BNIP3L ATP7B FBXO32 TNFSF10 LIN9 ERBB2 E2F2 EIF3E PAX6 YAP1 STING1 IGF1 CDKN1A LCN2 PAF1 BTK EIF2AK4 AREG LONP1 HDAC2 MYB MITF HDAC1 TCF3 IRF3 WWTR1 OSM SPI1 ATF4 IKBKB ATF3 MYC ALDH2 SOCS1 TP53 CDKN1B SMARCB1 PTTG1 IRF1 NUPR1 RABL6 TRIB3 MAVS TLR3 STAT1

Column: CAS-112-871-s009.xlsx-S8_KKU-213_Whole_URA-Upstream_Regulator
Caption: expression. Upstream regulator analysis of differentially expressed proteins showed hundreds of possible regulators (Table **S8**)  Table S8  Click here for additional data file
Genes (64): OGT LIN9 UCP1 MYBL2 E2F3 ERBB2 GATA6 NRG1 ACOX1 BNIP3L ZBTB17 HGF EIF2AK4 ATF4 RXRA ALDH2 TCF3 RB1 LONP1 WWTR1 ATF3 AREG E2F2 YAP1 IRF3 RARA IFNG FOXM1 TAL1 CTNNB1 OSM MED1 TBX2 CSF2 RBL1 AGT BRD4 FOXO1 RABL6 CCND1 CDKN2A IDO1 SMARCB1 E2F1 NTRK2 EP400 TP53 ESR1 RBL2 KMT2D RICTOR SRC EWSR1 CDKN1A KDM5B ACTB NUPR1 TRIB3 SMOC2 KDM1A S100A6 PTGER2 MITF SREBF2

Column: CAS-112-871-s009.xlsx-S8_KKU-055_IMAC_URA-Upstream_Regulator
Caption: expression. Upstream regulator analysis of differentially expressed proteins showed hundreds of possible regulators (Table **S8**)  Table S8  Click here for additional data file
Genes (10): F2 CDC7 E2F1 EGF CCNE1 CDK2 CD44 CCNB1 CDK1 SRPK2

Column: CAS-112-871-s009.xlsx-S8_KKU-100_IMAC_URA-Upstream_Regulator
Caption: expression. Upstream regulator analysis of differentially expressed proteins showed hundreds of possible regulators (Table **S8**)  Table S8  Click here for additional data file
Genes (11): ATM ATR CDK1 PLK1 DBF4 CCNE1 CDKN1B CDC7 CDK4 CCNB1 CDK2

Column: CAS-112-871-s009.xlsx-S8_KKU-213_IMAC_URA-Upstream_Regulator
Caption: expression. Upstream regulator analysis of differentially expressed proteins showed hundreds of possible regulators (Table **S8**)  Table S8  Click here for additional data file
Genes (12): H2AX AURKA CCNB1 CCNE1 AURKB PRKAA1 CDK1 ATM VRK1 CDK2 PLK1 WRN

Column: CAS-112-871-s009.xlsx-S8_HuCCT1_IMAC_URA-Upstream_Regulator
Caption: expression. Upstream regulator analysis of differentially expressed proteins showed hundreds of possible regulators (Table **S8**)  Table S8  Click here for additional data file
Genes (44): PRKCE MAPK1 JAM3 ITGB1 IL2 IGF1 AREG RPS6KA5 HGF GAST FGFR1 PTEN GH1 PIK3R1 IL15 TGFB1 IKBKB MTOR VEGFA ERG EGF PTK2 IFNG PTPN12 MAPKAP1 PTP4A3 ESR1 PTK2B KITLG CSF1 RPS6KA1 CCK IGF2 JAM2 PRKCQ CDKN1A INS AKT1 ERBB2 PDPK1 SLIT2 IL1B NRG1 F2

Column: CAS-112-871-s008.xlsx-Table-Symbol
Caption: (VAV2, ARHGEF12, TRIO, NGEF), which control actin cytoskeleton dynamics, cell motility, and adhesion (Table **S7**)  Table S7  Click here for additional data file
Genes (151): PAK1 MAP4K4 ELF1 EPHB2 PPP2CB MAP2K4 EXOC1 TLN2 VCL PRKCA BAIAP2 PTPN13 RGS3 MYH9 ACTG2 PARD6A MAP3K4 MAP3K1 VAV2 MAP4K5 PIP5K1A ELF4 MYH10 CFL1 SOS1 TRIO CXCR4 GNG12 ARAF MAPK3 SHC1 MYL9 ETS1 MAP3K2 RAF1 SRC PRKCB WASF2 PIK3CB PTK2B ABL1 GAB1 H3-4 ITSN1 ARHGEF12 TIAM1 PPP1CC PXN RAPGEF1 CREBBP ARHGAP35 ACTB ATF1 PAK2 ABI2 GNAS STAT3 EXOC2 ARHGEF6 PTPN12 MAP3K3 WASL BRAF PLCG1 RPS6KA4 KSR1 ROCK1 MKNK1 SLC9A1 MAP3K7 PARVA PRKAR2A MPRIP GSK3B PIK3CD SSH2 ATF2 ARHGEF1 MAP3K20 RASA1 ABI1 RIPK1 FNBP1L TLN1 EIF4EBP1 HNRNPK ACTN1 RPS6KA1 NGEF ARHGEF7 CLIP1 PPP2R3A DIAPH1 RRAS2 RAC1 ITGB4 STAT1 PRKCD MAPK14 PRKCE NCK1 PPP1R3D F2R RRAS SORBS1 CREB1 PAK6 PTK2 JUN PPP1R10 SSH1 HLA-A PAK4 PARD3 MYLK ARHGAP24 PPP1R12A EPHA2 VRK2 MAP2K2 EFNB2 BAD PIK3C2A CRK MAP3K9 PPP1R14B EPHB4 SRF MINK1 RAP1B PRKCI CDC42BPA PRKAR1B FGD1 ATM MYC IQGAP1 MAPK1 PIK3C2B DIAPH3 SSH3 PPP1R7 MAPK8IP1 BCAR1 IRS1 EXOC8 APC CDC42EP2 ADAM10 FLNA ROCK2

Column: CAS-112-871-s007.xlsx-Table_S6-Symbol
Caption: PLK1, CDK1, CDC20, CKS1B, AURKA, KIF11, KIF23, and PRC1 as differentially expressed proteins (Table **S6**)  Table S6  Click here for additional data file
Genes (37): GARS1 EPRS1 CCNB1 AARS1 PRC1 FARSB KIF23 RARS1 NARS2 VARS2 AURKA YWHAQ TARS1 MARS1 KIF11 YWHAB PPP2R1B CDC20 NARS1 WARS1 YWHAE FARSA DARS1 SFN SARS1 YWHAZ CDK1 CARS1 HSP90AA1 IARS1 YARS1 CKS1B PLK1 LARS1 YWHAG CDKN2A TOP2A

Column: CAS-112-871-s010.xlsx-S9_Whole-Upstream_Regulator
Caption: 85 regulators were commonly activated or inhibited in at least two cell lines (Table **S9**)  Table S9  Click here for additional data file
Genes (53): KDM5B LIN9 SMOC2 ATF4 FOXM1 UCP1 CDKN1A IDO1 NUPR1 SMARCB1 RARA EWSR1 LONP1 E2F2 MED1 ERBB2 HGF AREG E2F1 MYB E2F3 ZBTB17 RBL1 RABL6 TRIB3 IRF3 LCN2 TP53 TBX2 RB1 CDKN2A OSM KDM1A BNIP3L RBL2 ESR1 AGT PTGER2 YAP1 CSF2 IFNG RICTOR ATF3 TAL1 BRD4 MITF CTNNB1 TCF3 EP400 EIF2AK4 CCND1 WWTR1 ALDH2

Column: CAS-112-871-s010.xlsx-S9_IMAC-Upstream_Regulator
Caption: 85 regulators were commonly activated or inhibited in at least two cell lines (Table **S9**)  Table S9  Click here for additional data file
Genes (9): CCNE1 CDK2 ATM F2 CDK1 EGF PLK1 CDC7 CCNB1

Column: CAS-112-871-s011.xlsx-S10_HuCCT1-Kinase_Gene; CAS-112-871-s011.xlsx-S10_K-S_Links_HuCCT1-Kinase_Gene
Caption: 13, 10, 9, and 16 kinases in KKU‐055, KKU‐100, KKU‐213, and HuCCT1, respectively (Table **S10**)  Table S10  Click here for additional data file
Genes (16): PRKAA1 CDK1 PRKACA PAK1 MAPKAPK2 CDK2 RPS6KB1 MAPK14 CHEK2 RPS6KA3 MARK2 DYRK2 MTOR AKT1 PRKCD RPS6KA1

Column: CAS-112-871-s011.xlsx-S10_KKU-055-Kinase_Gene; CAS-112-871-s011.xlsx-S10_K-S_Links_KKU-055-Kinase_Gene
Caption: 13, 10, 9, and 16 kinases in KKU‐055, KKU‐100, KKU‐213, and HuCCT1, respectively (Table **S10**)  Table S10  Click here for additional data file
Genes (13): CDK2 CDK4 CHEK2 CDK5 PDPK1 CSNK2A1 AURKA MAPK14 CDK6 PDK1 CDK1 PDK2 MAPKAPK2

Column: CAS-112-871-s011.xlsx-S10_KKU-100-Kinase_Gene; CAS-112-871-s011.xlsx-S10_K-S_Links_KKU-100-Kinase_Gene
Caption: 13, 10, 9, and 16 kinases in KKU‐055, KKU‐100, KKU‐213, and HuCCT1, respectively (Table **S10**)  Table S10  Click here for additional data file
Genes (10): CDK1 CDK7 CDK2 CDK6 CDK4 SGK1 PRKCE CDK5 MELK CDK3

Column: CAS-112-871-s011.xlsx-S10_KKU-213-Kinase_Gene; CAS-112-871-s011.xlsx-S10_K-S_Links_KKU-213-Kinase_Gene
Caption: 13, 10, 9, and 16 kinases in KKU‐055, KKU‐100, KKU‐213, and HuCCT1, respectively (Table **S10**)  Table S10  Click here for additional data file
Genes (9): AURKB PLK1 CDK1 AURKA CSNK2A1 CDK2 CDK3 CDK6 CDK4

Column: CAS-112-871-s011.xlsx-S10_K-S_Links_HuCCT1-Substrate_Gene
Caption: 13, 10, 9, and 16 kinases in KKU‐055, KKU‐100, KKU‐213, and HuCCT1, respectively (Table **S10**)  Table S10  Click here for additional data file
Genes (212): LMNB2 ATRIP POLR1G BAZ2A CDC6 EIF4A3 PFKFB2 KAT7 LASP1 EZH2 UBXN2B STIM1 CDT1 GSK3A CDCA5 AKAP12 RPS3 RANBP2 ISCU PFKFB3 DAP ARHGDIA MYL9 TINF2 CCDC88A NUP153 GFPT1 SH3RF1 PAICS TSLIG2 BAG3 KIF22 PDCD4 AKIRIN2 RPS27 TERF2IP ARID4A EPHA2 PABIR1 ILRUN NUCLEOLIN TERF1 SOS1 LMNB1 GSK3B STAT3 RBL1 CHEK2 PRKAA1 USP1 BRAF VIM PDS5B RAF1 RPS6KB1 PHF8 PPP1R35 TRIM28 NUP98 EDC3 MAPKAPK2 ARHGEF2 BACC1 PEA15 STMN1 HMGCS1 EGFR CEP55 SRSF11 POLR2A PRKAB1 HIRA CBX3 EIF4B ADD1 PRKCD NBN DBNL GTF2I KATNA1 RANBP3 KIF13B RFC1 KIF20B ZFP36L1 CKAP2 PLCG1 POU2F1 ULK1 ILF3 NCBP1 EIF4G1 PTPN12 LRWD1 DDX3X MCM4 LRCH3 SF3B1 AKT1S1 SETDB1 JDP2 BAD CAD NME2 SNW1 PARN PLCB3 TFPT CENPF ORC2 ATR MAP7 CRK RCC1 NOLC1 LARP6 SRRM1 RBL2 TSC2 FLNC RPL12 TGM2 EIF4EBP1 NEDD4L GTF2F1 MARCKS EPS15 IMPDH2 RRM2 NSFL1C MED1 UBXN1 CAMSAP1 PHF6 CDK16 SRC MARK3 MKI67 ETV6 TPX2 PALLD OGFR TBC1D1 TBC1D4 MCM2 CREB1 MICALL1 NUFIP2 PAK1 APC GORASP2 FZR1 RAC1 BRCA1 TMPO DPYSL3 EEF2 THRAP3 PEBP1 CTTN HDAC7 RB1 TOR1AIP1 FOXK2 RNMT SRRM2 AHNAK CTNNB1 F3 CDK7 KLC1 KLC2 NR3C1 TICRR CHD4 PTPN2 MARK2 LMNA HMGA1 BUB1 BOD1L1 NPM1 FLNA CDC25C RRN3 AKAP13 KDM2A CARHSP1 STAT1 DNMT1 BABAM1 BARD1 LIG3 TP53BP1 OSTF1 TCOF1 PARD3 ORC1 PATL1 PXN SUN2 LARP1 CTTNBP2NL MAP4 RPS6 DNAJC5 NUP50 TOP2A CHEK1 NAGK KIF11 CD44

Column: CAS-112-871-s011.xlsx-S10_K-S_Links_KKU-055-Substrate_Gene
Caption: 13, 10, 9, and 16 kinases in KKU‐055, KKU‐100, KKU‐213, and HuCCT1, respectively (Table **S10**)  Table S10  Click here for additional data file
Genes (154): BARD1 CDC25C MYH9 MEF2D MBD3 RPL12 ZC3HC1 TICRR TOP2A ANKLE2 SLBP PRKAR1A UNG TPX2 KDM1A HMGCS1 NCAPG RANBP2 RB1 ADD1 CKAP2 MCM2 NME1 PTPN2 KIF20B RCC1 NFE2L2 CDC27 LMNA PTGES3 BOD1L1 ORC1 RRN3 BUB1B KAT7 TERF2IP HMGA1 LIG3 RANGAP1 SETDB1 PI4KB CANX ILRUN TMPO TSLIG2 KDM2A GTF2I HMGN1 YY1 CEP55 NUCLEOLIN PIK3C2A LRCH3 EFHD2 NOLC1 GSK3B C9orf40 ORC6 CHEK2 NUCKS1 EZH2 UBXN2B ZMYM3 RBL1 PAICS BUB1 LIG1 NSFL1C THRAP3 NIFK CTDP1 NCKAP5L SCML2 KMT5A TRIM28 PDS5B BAZ2A MAPKAPK2 ILF3 SRRM2 MARCKS TPR PYCR2 PDHA1 LRWD1 LMNB2 NUP98 EPS15 VIM CHEK1 SF3B1 RAD18 RPS3 USP1 EPRS1 DTL NCOA2 TFPT PRC1 POLR2A HSP90AB1 GIGYF2 SQSTM1 MKI67 NUFIP2 EIF4EBP1 MEF2A RBL2 FOXM1 CHD4 TCOF1 NPM1 CUEDC2 PHF6 CDCA5 ID3 ATF2 DNMT1 AKIRIN2 DPYSL2 CEP131 UBE2O HNRNPC PHF8 SAMHD1 HNRNPA0 MCM4 GTF2F1 ORC2 DNM1L UBAP2L STMN1 CIC NUP153 MAP4 FLNA CTTN EIF2S2 RPS6KB1 TP53BP1 RFC1 HTT EIF4A3 GORASP2 DCTN6 CDC6 EIF4G1 STX1A FZR1 KIF11 CDC25A MED1 CASP2 LMNB1

Column: CAS-112-871-s011.xlsx-S10_K-S_Links_KKU-100-Substrate_Gene
Caption: 13, 10, 9, and 16 kinases in KKU‐055, KKU‐100, KKU‐213, and HuCCT1, respectively (Table **S10**)  Table S10  Click here for additional data file
Genes (141): KAT7 PTK2 NCAPH TLN1 PML HMGA1 MICALL1 BUB1 GTF2I ARID1A EIF4EBP1 MARCKS ZYX USP1 TPR MAP7 CAMSAP1 TMPO HMGCS1 CSNK2B THRAP3 NOLC1 CDK7 CRTC2 NPM1 SCML2 SLAIN2 NBN PI4KB MAP4 AHNAK NDRG1 NUCKS1 RANBP2 KIF11 DNMT1 SLBP SETDB1 BAD NUMA1 CHEK1 TCOF1 RPS3 NOSIP TERF2IP PAICS CLOCK POLR1G KIF20B TICRR UNG LIG3 ILRUN RFC1 NEDD4L TP53BP1 FZR1 CANX NUP153 RBL1 GIGYF2 ATRIP PRC1 ITGB1 IMPDH2 EFHD2 YAP1 MED1 SUPT5H LIG1 FLNA RAD18 HTT STMN1 ORC2 DUT HNRNPK CENPF NELFA ECT2 PTPN2 FOXM1 ANKLE2 CDT1 RB1 RPS27L CDK1 RCC1 NUCLEOLIN JUN VCPIP1 LMNB1 EIF4G1 EEF2 TERF2 CDCA5 MCM4 C9orf40 CDK2 DPYSL2 MKI67 CCNE1 AKIRIN2 BLM PPP1R35 NR3C1 CKAP2 SNW1 BUB1B ORC6 RPL12 PHF8 EGLN2 RRN3 MCM2 LMNA TOP2A CDC25B RRM2 SAMHD1 LRWD1 BARD1 CEP55 LRCH3 MELK LIN9 NCAPG EIF4A3 NUFIP2 NUP50 TSLIG2 CDC6 MTHFD1L XRCC1 ZC3HC1 TPX2 POLR2A LMNB2 SRRM2 KDM2A DTL

Column: CAS-112-871-s011.xlsx-S10_K-S_Links_KKU-213-Substrate_Gene
Caption: 13, 10, 9, and 16 kinases in KKU‐055, KKU‐100, KKU‐213, and HuCCT1, respectively (Table **S10**)  Table S10  Click here for additional data file
Genes (128): GTF2I TPR CANX TP53BP1 ZC3HC1 MBD3 LMNA TPX2 NIFK FLNA SRRM2 NPM1 PRPF31 REPS2 POLR2A RCC1 ORC1 NUCKS1 JUN RAD18 VCPIP1 CDC6 PML AKIRIN2 MCM2 PPP1R12C C9orf40 NUP107 ORC2 SAMHD1 HMGCS1 SRRM1 IGF2R LMNB1 RACGAP1 FZR1 DTL USP1 VIM CDK7 MCM4 LIG1 LIG3 KIF2C NUP133 KIF11 MAP4 CDCA8 FOXM1 MARCKS CENPF EEF1D TERF1 MICALL1 MYH10 CDC27 RBM3 TSLIG2 MYH9 NOLC1 PLK1 LRWD1 LMNB2 SETDB1 NUCLEOLIN PDS5B THRAP3 DNMT1 STMN1 NUP50 SUGT1 RB1 AHNAK HMGA1 TMPO MCM7 ILF3 GORASP2 CSNK2B MED1 KDM2A EIF2S2 ANKLE2 ANAPC1 CERS4 MKI67 ZMYM3 RRM2 AKAP12 RFC1 KAT7 SQSTM1 NUMA1 KIF4A RANBP2 RBL1 NUSAP1 TICRR PAICS CDT1 CDK2 TOP2A UBE2O DNM1L DPF2 CEP55 PTPN2 HMGN1 HMGN5 ING5 BOD1L1 TCOF1 PPP1R35 LIN9 BARD1 RPL12 ORC6 CTNNA1 CDCA5 EIF4G1 TSPYL2 PYCR2 MDC1 RIOK2 LRCH3 UNG HSP90AB1 ILRUN
